Paper: PMC10793699
Gene lists read by software from the paper's tables and supplementary files (Rummagene). Names were converted to human gene symbols, whatever the organism studied; row order is not kept.

Column: KGMI_A_2297897_SM9448.xlsx-C_parvum-100_most_upregulated_genes_in_C_parvum-infected_hALI
Genes (94): APOBEC3A APOBEC3G BATF2 BST2 CACNA1I CCL4 CCL4L2 CCL5 CCR1 CD274 CD34 CD38 CLEC2D CMPK2 CX3CL1 CXCL10 CXCL11 CXCL9 DDX60 DDX60L DHX58 DNAJC6 EPSTI1 GBP1 GBP4 GBP5 GBP7 GMPR GRIP2 HELZ2 HERC5 HERC6 IDO1 IFI16 IFI35 IFI44 IFI44L IFI6 IFIH1 IFIT1 IFIT2 IFIT3 IFITM1 IFNL1 IFNL2 IFNL3 IL4I1 IRF7 ISG15 ISG20 KLHDC7B LAMP3 LAP3 LMO2 LY6E MLKL MMP13 MX1 MX2 NEURL3 NLRC5 OAS1 OAS2 OAS3 OASL PLA1A PLAAT2 PLEKHA4 PNPT1 PPM1K RASGRP3 RBM11 RIGI RSAD2 RTP4 SAMD9 SAMD9L SAMHD1 SECTM1 SEPTIN4 SLC15A3 SOCS1 SP110 STAT1 THEMIS2 THSD1 TNFSF10 TNFSF13B TREX1 TYMP UBE2L6 USP18 XAF1 ZBP1

Column: KGMI_A_2297897_SM9448.xlsx-C_hominis-Table_S1_100_most_upregulated_genes_in_C_hominis-infected_hALI
Genes (96): ANGPTL4 APOBEC3A BATF2 BST2 CCL5 CCR1 CIMAP1B CMPK2 CORO1A CXCL10 CXCL11 DDX60 DDX60L DHX58 DTX3L DZIP1L EIF2AK2 EPSTI1 ETV7 FGFBP1 FOSB FRMPD1 GBP1 GBP4 GMPR GPR78 GRIP2 HELZ2 HERC5 HERC6 HSH2D IFI16 IFI27 IFI35 IFI44 IFI44L IFI6 IFIH1 IFIT1 IFIT2 IFIT3 IFIT5 IFITM1 IFITM3 IL1RN IRF7 IRF9 ISG15 ISG20 LAMP3 LAP3 LY6E MDGA1 MLKL MMP1 MMP10 MX1 MX2 NMI NOS2 OAS1 OAS2 OAS3 OASL PARP10 PARP14 PARP9 PLSCR1 PNPT1 PPM1K RAB7B RASGRP3 RIGI RSAD2 RTP4 SAMD9 SAMD9L SAMHD1 SECTM1 SHFL SLC15A3 SLC25A28 SLC7A11 SLFN5 SP100 SP110 STAT1 STAT2 THEMIS2 TOR1B TREX1 TYMP UBE2L6 USP18 XAF1 ZBP1
